Paper: PMC12805666
Source: Rummagene, which extracts columns of genes from supplementary tables. Genes are given as human symbols even where the study used another organism, and not in the table's order.

Column: syaf044.nxml-Table_2-Locus
Genes (18): BDNF CXCR4 MT-ATP6 MT-ATP8 MT-CO1 MT-CO2 MT-CO3 MT-CYB MT-ND1 MT-ND2 MT-ND3 MT-ND4 MT-ND4L MT-ND5 MT-ND6 RAG1 SLC8A1 SLC8A3
